Paper: PMC13796167
Source: Rummagene, which extracts columns of genes from supplementary tables. Genes are given as human symbols even where the study used another organism, and not in the table's order.

Column: v1.xml-Table_1-Gene
Genes (5): PTPRJ, FIBIN, SCAF1, PLCB2, KCNH4
